Paper: PMC6416326
Source: Rummagene, which extracts columns of genes from supplementary tables. Genes are given as human symbols even where the study used another organism, and not in the table's order.

Column: 41419_2019_1494_MOESM3_ESM.docx-1-Genes
Caption: Supplemental figure legends
Genes (10): ACTB, CD44, CD69, CD83, G6PC1, IFNG, IL17A, IL1B, PCK1, TNF
